Source: Rummagene, which extracts columns of genes from supplementary tables. Genes are given as human symbols even where the study used another organism, and not in the table's order.

Genes (23): ADAM33, AGBL3, AKR1B10, CYREN, FBXO15, FERMT1, GK5, LRRN4, MCM8, PRND, RNF24, SHLD1, SIGLEC1, SLC25A36, SPEF1, SPSB4, TFDP2, TSHZ1, XRN1, ZBTB38, ZNF236, ZNF407, ZNF516
Column: 1755-8794-2-41.nxml--Unnamed_2
Caption: time PCR (QRT-PCR) on kidney samples of diabetic and control rats. Rat orthologs of **2**  Expression regulation of rat orthologs of human genes localised in DN susceptibility loci and not represented on the Affymetrix arraysSymbolGK5SLC25A36SPSB4TFDP2XRN1ZBTB38-AGBL3AKR1B10C7orf49TSHZ1FBXO15ZNF236ZNF407ZNF516ADAM33C20orf28C20orf42C20orf75C20orf196MCM8PRNDRNF24SIGLEC1U2D3L

Paper: PMC2717999
